Source: Rummagene, which extracts columns of genes from supplementary tables. Genes are given as human symbols even where the study used another organism, and not in the table's order.

Genes (9): CXCR4, F3, IL13, IL6, MINDY4, MT-CO2, NAMPT, PLAUR, SERPINE1
Column: 978-0-387-87429-6_Chapter_63.nxml--Gene_symbol
Caption: Chemokine receptor 4 (CXCR4) is an α-chemokine receptor specific for stromal-derived factor **1**  Genes with significant differential expression in multispecies models of acute lung injury and number of PubMatrix citationsEndotheliumIL-1bIL-6F3PAI-1COX2IL-13AQP-1PLAURIL-1RAPBEFCXCR4GADD45α

Paper: PMC7122529
